Paper: PMC10213746
Source: Rummagene, which extracts columns of genes from supplementary tables. Genes are given as human symbols even where the study used another organism, and not in the table's order.

Column: fimmu-14-1174138.nxml--SLAM_Receptor
Caption: CD352, SLAMF7 (CRACC; CS1; CD319), SLAMF8 (BLAME; CD353), and SLAMF9 (CD84-H1; SF2001; CD2F10) ( **Table 1**)  SLAM-family receptors1- SLAMF12- Measles virus hemagglutinin3- OmpC and OmpE from gram-negative bacteria1- CD22- SLAMF43- Type-1 fimbriaeSLAMF3SLAMF2SLAMF5SLAMF6SLAMF7Not identified
Genes (9): SLAMF6, CD48, SLAMF8, SLAMF7, CD244, CD84, SLAMF9, SLAMF1, LY9

Column: fimmu-14-1174138.nxml--Ligand
Genes (5): CD84, SLAMF6, LY9, SLAMF7, CD48
